Source: Rummagene, which extracts columns of genes from supplementary tables. Genes are given as human symbols even where the study used another organism, and not in the table's order.

Genes (8): MEGF11, APBA2, ACVR2A, SLC17A5, KCNK12, CD163, DNAJC3, ANKH
Column: ijbsv15p1993.nxml--Gene
Caption: less than 6 mismatches with the guide RNA sequence, were determined and screened (Table **1**)  Off-target analysis of colony #44CD163SLC17A5KCNK12ANKHAPBA2MEGF11ACVR2ADNAJC3

Paper: PMC6743298
